Paper: PMC8645870
Gene lists read by software from the paper's tables and supplementary files (Rummagene). Names were converted to human gene symbols, whatever the organism studied; row order is not kept.

Column: Data_Sheet_1.docx-2-Nearby_gene
Caption: of any etiology with no specific inclusion criteria for left ventricular (LV) ejection fraction (**Supplementary Table S1**)  Click here for additional data file
Genes (49): MC4R ACTN1 IKZF2 SALL1 TRPS1 MADD BMAL1 MS4A4A TMEM18 CRP NSMCE2 CHD9 HNF1A IL6 LIPA NLRP3 DIP2B TRAIP IL1R1 IL38 ZGPAT CENPW DUSP1 ZNF644 FRK LEPR ABO FARP2 PSMG1 PPP1R3B GCKR JMJD1C HNF4A NCOR1 RGS6 PTPN2 CD300LF APOC1 BCL7B ONECUT2 FABP1 SHANK3 HLA-DQA1 CPS1 IL6R FGB RORA HGFAC TOMM22
